Gene lists read by software from the paper's tables and supplementary files (Rummagene). Names were converted to human gene symbols, whatever the organism studied; row order is not kept.

Genes (6): BAG6, C6orf47, CLIC1, GPANK1, MSH5, PRB3
Column: fpls-08-01606.nxml--Linkage_group_ID
Caption: Table **4**  Summary of the onion genetic map constructed using SNP markersG1G2G3G4G5G6G7G8TotalAverage

Paper: PMC5604068
